Paper: PMC5263182
Gene lists read by software from the paper's tables and supplementary files (Rummagene). Names were converted to human gene symbols, whatever the organism studied; row order is not kept.

Column: v1.xml-Table_1-Action_Group
Genes (12): DLG2 HCN1 MSRA GRM3 COMT DGCR8 DLG1 CACNB2 GSTT2 CHRNA3 DISC1 ATP2A2
